Source: Rummagene, which extracts columns of genes from supplementary tables. Genes are given as human symbols even where the study used another organism, and not in the table's order.

Genes (91): OTUD1, SACK1H, U2AF2, CLEC6A, AMER2, DNAJB7, UNC80, TTN, GALNT14, USP6, GRHL1, KLF2, DNPEP, NACAD, OGFOD1, ABCA1, LCA5, ISX, SEC14L5, SLC22A8, OR5AS1, PIK3C2A, TDRD15, TMCO5A, INPP5B, KIAA1755, ZNF681, C6, ERC2, SPOUT1, MPEG1, ACADS, MYO7A, CNTNAP4, ATP1A4, MEIKIN, FAM135A, DBH, CACNA1I, SACK1B, NUP62, POLD2, ZFTRAF1, CNTNAP3, CEP162, PCDHB12, UNC5C, PILRB, PRSS3, ECT2, CNOT10, LIMD2, MTNAP1, MINK1, PRG4, TPPP2, KBTBD7, GMNC, USP7, DYNC2H1, DHTKD1, PEX10, PPP1R18, ATXN7, BRAF, FOXA1, PHLDA1, NALCN, OR4C5, ATMIN, STARD4, WDR89, SETD1B, AFG2B, ADGRL2, LRP1, OR2M5, AP3B2, CSMD2, DUSP2, TAF3, ANKRD30B, ITGAV, ZNF285, DNAH17, SERPINA1, MTSS1, ZFP36, ACTB, CELSR1, BAIAP2L2
Column: 41375_2023_1823_MOESM1_ESM.docx-1-Gene
Caption: For the study, HCLc tumor and matched-germline T cells were highly purified (Supplementary Fig. **1**)  Supplementary Data

Paper: PMC10079533
